Gene lists read by software from the paper's tables and supplementary files (Rummagene). Names were converted to human gene symbols, whatever the organism studied; row order is not kept.

Genes (10): C12orf57, C2, C3, C4A, C5, C6, C7, C9, PLAC8, SUPT20H
Column: 41467_2017_Article_2001.nxml--Cluster
Caption: inferred putative identities based on known marker (Fig. 2a, b). As shown in Table **1**  Summary of mammary epithelial cell clustersNP1C1C2C3C4C5C6C7C8C9C10C11C12C13C14C15

Paper: PMC5723634
